Paper: PMC12643976
Source: Rummagene, which extracts columns of genes from supplementary tables. Genes are given as human symbols even where the study used another organism, and not in the table's order.

Column: fcell-13-1648639.nxml-TABLE_5-Gene
Genes (142): GCK WTAP KRT18 APOA5 GAPDH CYP2A7 CYP2A6 FGL1 SCARB1 SULT1A1 TUBA1B TTR TM4SF5 KRT19 CEBPA HPR ABCD3 PRRG4 CDH1 TF APOA1 CYP1A2 ACSS2 AKR1C1 HMGCS1 CYP3A4 ENTPD5 APOB DEFB1 HAL SLC10A1 GLS2 TM4SF4 APOH PON3 SERPINA1 CYP1A1 HAMP ACLY GSTA2 UGT1A1 ZHX2 SCD GOLT1A GJB2 GPAT4 CYP3A7 CTNNB1 AQP3 SERPINH1 SAT2 SLC2A2 PCK1 TP53INP2 RHOB TTC36 PLSCR1 GRB14 APOC3 TMEM97 TM7SF2 FGB RND3 LRP5 ANXA13 NOS2 MCC ASL ABCC3 CYP2C8 PHLDA1 HP TKFC CP FOXA3 ACTB GLUL ASS1 TFR2 AFP VIM VDR C4B PLIN1 GPC3 FABP1 CRP FOXA2 FN1 ANG CYP2D6 KRT8 ALDH6A1 AHR SFRP5 ALB OTC GRP MSMO1 CYP2E1 ARG1 GC CYP2B6 PAH CYP2C9 BNIP3 UCP2 ATP7B SAA4 ACADM TFRC FGG ASGR1 OCIAD1 FGFR4 FTH1 G0S2 WT1 SDC2 CYP2C19 LEPR LIPC ORM1 AMBP CPS1 FGA APOA2 RPP25L EPPK1 FOXA1 KIF13B HNF4A SPTBN1 EPB41L4B ACAT2 FST APOM A1CF TAT FTL CYP7A1 GHR

Column: fcell-13-1648639.nxml-TABLE_5-Gene_Id
Genes (143): HAL ENTPD5 CDH1 PHLDA1 GLS2 VDR GSTA2 MCC FABP5 KRT18 SERPINA1 GJB2 CPS1 ATP7B ACLY HNF4A TF AHR UGT1A1 WT1 ACAT2 PAH KRT19 RHOB CTNNB1 ASS1 APOM CYP2C9 NOS2 PON3 A1CF FGA CEBPA GRB14 CYP3A4 G0S2 KIF13B SLC2A2 FOXA2 CYP2E1 CYP2C8 APOC3 TTC36 HMGCS1 OCIAD1 APOB RPP25L SCD GRP SAT2 TMEM97 ANG GC TFRC ABCD3 UCP2 APOA5 CYP1A2 ARG1 TM4SF4 EPB41L4B OTC FTH1 SCARB1 CYP2D6 GPC3 BNIP3 PRRG4 HPR ACADM PLIN1 ACSS2 TTR TM4SF5 ORM1 LRP5 APOA2 VIM ABCC3 HAMP FGL1 CRP SERPINH1 CYP7A1 WTAP ALDH6A1 TKFC TUBA1B SAA4 EPPK1 SDC2 ASGR1 GCK CYP2C19 PCK1 TM7SF2 TP53INP2 DEFB1 HP MSMO1 CYP1A1 SPTBN1 SFRP5 C1orf53 AQP3 FOXA3 PLSCR1 AKR1C1 GPAT4 CYP3A7 FST CP GHR GOLT1A FN1 GAPDH GLUL APOA1 ZHX2 TFR2 SULT1A1 AFP ALB LEPR KRT8 FGFR4 SLC10A1 RND3 FOXA1 FABP1 ACTB LIPC FTL C4B CYP2A6 CYP2A7 ASL ANXA13 APOH AMBP CYP2B6 TAT FGB

Column: DataSheet1.pdf-0-Gene; DataSheet1.pdf-0-Gene_Id
Genes (19): ACTB BGN NGFR RBP1 WT1 GAPDH FGF10 ACTA2 COL3A1 COLEC11 TIMP1 SEMA7A SLC8A1 DES GFAP FAP DCN CCL2 COL1A2

Column: DataSheet1.pdf-1-Gene
Genes (33): OSM MSR1 DNASE1L3 C1QC TIMD4 MARCO GPIHBP1 CLEC4F STARD5 MNDA SLC11A1 C1QA CLEC4G CD163 TNF CD14 C1QB TLR9 CLEC1B SPIC CCR5 IL1B CSF1R FOLR2 CLEC4E TLR4 IRF7 MPO ADGRE1 CHIT1 PROK2 SLC15A3 FCN1

Column: DataSheet1.pdf-1-Gene_Id
Genes (32): MARCO CSF1R TLR9 CD163 CLEC4E C1QB ADGRE1 CLEC1B CCR5 TLR4 CLEC4G SPIC FOLR2 DNASE1L3 PROK2 MSR1 IRF7 IL1B TNF CHIT1 C1QC SLC11A1 OSM CLEC4F STARD5 FCN1 TIMD4 MPO C1QA SLC15A3 GPIHBP1 MNDA

Column: DataSheet1.pdf-3-Gene; DataSheet1.pdf-3-Gene_Id
Genes (11): STAB2 PECAM1 AOC3 STAB1 GAPDH FCGR2B SCARF1 LYVE1 VWF MADCAM1 ACTB

Column: DataSheet1.pdf-4-Gene1
Genes (8): CRAMP1 SFI1 LBHD1 GAPDH CRYM ACTB ZNF512B THAP7

Column: DataSheet1.pdf-4-Gene_Id
Genes (9): ACTB CRAMP1 LBHD1 ZNF512B SFI1 NR0B2 GAPDH CRYM THAP7

Column: DataSheet1.pdf-5-Gene; DataSheet1.pdf-5-Gene_Id
Genes (16): ABCC3 ALDH6A1 AMBP AHR ACSS2 AKR1C1 ACLY APOA1 ANG AFP ALB ACADM ACAT2 A1CF ABCD3 ANXA13

Column: DataSheet1.pdf-6-APOA2
Genes (19): APOM AQP3 CDH1 APOA5 APOB CEBPA CRP CPS1 ASS1 C4B ATP7B ASGR1 APOH CP APOC3 CTNNB1 ASL ARG1 BNIP3

Column: DataSheet1.pdf-6-ENSG00000158874
Genes (20): CP ATP7B AQP3 CEBPA C4B APOH C1orf53 ASGR1 APOC3 BNIP3 ASL APOM APOA5 CTNNB1 CRP APOB CPS1 ASS1 ARG1 CDH1

Column: DataSheet1.pdf-7-Unnamed_0
Genes (22): CYP1A1 DEFB1 FABP1 CYP2C9 EPB41L4B CYP2B6 CYP2A7 CYP2E1 ENTPD5 CYP1A2 EPPK1 CYP2D6 FGB CYP2C19 FGG CYP7A1 CYP2A6 FGA CYP3A7 CYP3A4 FGL1 CYP2C8

Column: DataSheet1.pdf-7-Unnamed_2
Genes (22): CYP2E1 CYP2A6 CYP7A1 CYP2A7 EPPK1 FGB CYP2D6 FABP5 CYP3A4 ENTPD5 FABP1 CYP2B6 EPB41L4B DEFB1 FGL1 CYP3A7 FGA CYP2C8 CYP1A1 CYP1A2 CYP2C9 CYP2C19

Column: DataSheet1.pdf-8-FGFR4; DataSheet1.pdf-8-ENSG00000160867
Genes (24): GHR G0S2 GJB2 GCK FST HAMP FOXA3 HAL FOXA2 GPAT4 GC FN1 HNF4A FTH1 GRB14 GSTA2 GLUL GRP GOLT1A GPC3 FTL GLS2 FOXA1 HMGCS1

Column: DataSheet1.pdf-9-Unnamed_0; DataSheet1.pdf-9-Unnamed_2
Genes (23): PLIN1 OCIAD1 LEPR ORM1 PLSCR1 PAH LIPC KIF13B HP MCC KRT19 PON3 NOS2 LRP5 PHLDA1 MSMO1 RHOB KRT18 KRT8 PRRG4 PCK1 OTC HPR

Column: DataSheet1.pdf-10-RND3; DataSheet1.pdf-10-ENSG00000115963
Genes (20): SCD SFRP5 RPP25L SLC10A1 TKFC TAT SPTBN1 SERPINA1 SULT1A1 SLC2A2 TM4SF4 SCARB1 TFR2 TM4SF5 SAA4 SAT2 SDC2 TF SERPINH1 TFRC

Column: DataSheet1.pdf-11-TM7SF2; DataSheet1.pdf-11-ENSG00000149809
Genes (14): VDR TUBA1B WT1 UCP2 UGT1A1 TMEM97 TP53INP2 ACTB TTR TTC36 ZHX2 GAPDH WTAP VIM
